Paper: PMC10124841
Source: Rummagene, which extracts columns of genes from supplementary tables. Genes are given as human symbols even where the study used another organism, and not in the table's order.

Column: pone.0284541.s001.xlsx-iMTS_2_continuous_10a_a_1-Gene; pone.0284541.s001.xlsx-C-MTS_identification-Gene; pone.0284541.s001.xlsx-iMTS_3_continuous_10a_a_2-Gene
Caption: continuous 10 a.a. region of iMLP score > 1 using an in-house Python script (**S1 File**)  Dataset of MTS counting across human and yeast mitochondrial proteomes.(XLSX)  Click here for additional data file
Genes (1280): NDUFAF8 FASN CHCHD1 MARCHF5 HIBCH DLAT TFB2M ACO1 IFI27 PAM16 UQCC1 UQCRFS1 THEM5 ME3 ATP5MC1 ACADM DHRS2 ECHDC1 RBFA IDH1 MRPL27 UQCR10 FDX2 HSPD1 TOMM7 COXFA4L3 DNAJC15 CYB5R3 MIMS1 TTC19 ALAS2 COX11 TOMM70 MRPL43 TUFM MSRB2 PICK1 HADH PRELID1 RHOT2 NIT2 SFXN5 TOMM22 MTG1 BAD KRIT1 COX6A2 COX16 CRAT RPUSD3 GATC TRUB1 ATP5PF ADHFE1 RIDA RCC1L SLC25A21 MMAB MRPL33 STAR PRELID3B IMMT CPS1 MAIP1 TRAP1 MRPL36 ACACB CA5A MRPL46 RPUSD2 LAP3 IMMP2L MSR1 MT-ND2 PTRH1 OPA1 PRDX6 PDE12 SIRT3 TMEM177 MRPS18C CHCHD2 DMAC2 GLS2 DUS1L RMDN1 LETM2 COQ3 SDHAF3 SDHD SUCLG2 PDP1 LIPT1 MTHFD2L RSAD1 MTFMT MRPL10 MFF AMACR HTATIP2 UQCRQ GRPEL1 CBR4 PMPCA ADH4 OSBPL1A MRPL2 ETFB NME3 DHRS1 NDUFB1 FIS1 FECH NAPEPLD TOMM20 IDH2 SPIRE1 GFER CYP11B1 NEU4 MTF1 DUS2 C5orf63 VDAC3 NOCT SLC25A13 CKMT1A FPGS AK4 DNM1L GPX4 RDH13 NAXD SUCLA2 PYCR1 MARS2 IARS2 TIMM10B FAU ACCS KDM5B PNPT1 ACSF2 MPC1 MT-CO3 ATP5F1A SLC25A3 STARD7 MTFR2 DLX3 NSUN2 NT5DC2 PDHX SOCS1 TIMM44 SLC25A35 TOP1MT ALDH18A1 NDUFB11 NDEL1 AUH PCCB FDX1 SEM1 SLC25A30 NDUFAF7 AGMAT ACADL ALDH7A1 MRPL20 ACLY OXA1L CMC4 GSTZ1 GFM1 MPV17L TRIM13 SELENOO HMGCS2 NDUFS1 LYRM4 MRPL55 IDH3G SCO2 PDK4 PLD6 BOK NQO1 TOMM40 MRPS27 NDUFB3 TSTD1 TSEN2 UQCRC1 OXR1 GOT2 ENO2 CYB5B VCP MRM1 ATP5F1C COMT EFHD1 LDHAL6B MRPS15 REV3L GDAP1 SELL MRPS24 OCIAD1 KMO SCP2 ABCD3 XPNPEP3 MRPL11 ISOC2 TK2 MFN1 SLC25A24 THG1L GLYCTK SLC25A20 QRSL1 NDUFB7 NENF PYURF ATP5IF1 COX20 GLOD4 L1CAM SMDT1 SLC25A26 VDAC1 COX19 NDUFA13 ACOT2 C6orf136 MTFR1 DHTKD1 DHRS7B DGUOK COX6B1 UQCRB NRDC ALKBH7 COMTD1 LACTB DELE1 CS COX10 ALDH9A1 CASP8 PTGES2 MISO1 SBDS SPG7 DNAJC28 COX6A1 CLEC5A SMPD2 CSTA PET117 TIMM8B UCP3 HTRA2 MRPL37 SDR39U1 AGTPBP1 UQCRC2 CHDH HK2 MRPL52 COX8A SLC25A51 NDUFA6 AGXT2 HAGH PDK2 NDUFA9 SERAC1 SLC25A52 ACADS MFN2 NAXE NLRX1 MRPL23 MRPL48 MAD2L2 SLC25A11 DBT TOMM20L NDUFS8 TMEM11 MICOS10 PLPBP MRPL9 FXN THOC2 FMN1 COXFA4 AIFM2 COA7 DNM1 TRIT1 SERHL2 PIGBOS1 DLD DCXR ACOT9 ATP5ME CYCS NDUFAF6 MRPS33 COX14 NUDT6 DDX28 SEPTIN4 NME6 MRPL22 COX7A1 MMADHC MRPS9 LYRM2 MRPS6 MRPS25 HCFC1 CYP24A1 SACK1H STX17 DHRS4 EHD3 GSR MTO1 MGST1 MCL1 ATP5MJ AARS2 MTG2 NDUFA12 SDHAF4 NOA1 TXNRD2 SLC25A12 SPATA19 MRPL54 MMAA ELAC2 DBI LOC102724023 POLB PPOX PPARGC1A RIMS1 MSS51 ACSL6 NDUFS7 RAB5IF ECSIT CYP11A1 GRHPR AK3 PCK2 MRPL28 ARL2 TIMM23 ARMCX6 QDPR METTL5 ATP5MK PDPR PTCD3 FAHD2A GFM2 HADHB PHB1 COX6B2 ETFDH PRKACA NOB1 MTPAP SURF1 SUPV3L1 LONP1 LETM1 GLDC TRMT1 OGDHL AADAT SLC25A39 RSF1 AKR1B10 MRPS5 MT-CO1 PGK1 MOCS1 METTL8 BBC3 VWA8 PKP2 MCU DNAJC11 METTL4 OGG1 FUNDC1 RPS6KA5 NUDT5 PDK1 ACADSB DGLUCY SPATA31A7 PFKFB3 FLAD1 UQCC3 LMO1 DCPS SMIM20 MTHFD2 TRUB2 COQ4 PREPL COX7A2L CCDC127 CPT1A COQ7 ALDH2 NUDT19 CISD1 KIF23 MTX1 POT1 BCKDHA LRRC4C LDHD ATPSCKMT SETD9 TMEM126A ARMCX3 LYRM9 PTCD2 TRIAP1 MICU3 ACAA1 DAP3 MCEE PNPLA8 PDF MRPS18A COX4I2 KYAT3 CDIPT TRMT2B COX7B PLSCR3 SLC25A14 UQCRH TMEM65 NDUFAF3 MTHFS ABCD2 MRPL24 PEX11B TSFM ARG2 CTU1 CBR3 FASTK SDHA DNAJC4 ADH1C ETFBKMT ASPNAT DLST SDSL HAO2 ECHDC2 NARS2 ATP23 SLC30A9 ACSM3 AIFM1 RAX2 COA8 RANGRF MTIF2 PINK1 AFG1L DECR1 CCDC90B CAT ARMCX2 CIRSR ATP5MG EPHX2 HDHD5 DHX30 HOGA1 GLRX5 TRMU KGD4 SLC5A5 MRPS7 COX7A2 DARS2 AMT RO60 MUL1 GHITM MALSU1 ROMO1 MCCC1 PRELID2 ANGEL2 MTHFD1L PRKN ATAD3A POLDIP2 MTIF3 ACACA CCDC51 TOMM5 FHIT MRPS2 TRMT10C ACSM2B CLDN1 OAT TIMCC DMAC1 NUDT9 SPHK2 SDHAF2 PPA2 NDUFAF4 DNAI1 DMGDH DNA2 TEFM TIMM9 BOLA1 NUDT8 ISCU PRODH2 MAOA MIGA2 MRPL3 PRXL2A MYO19 TPCN1 GPAT2 SLC25A43 HINT3 HPDL GATD3 CLPX BCL2 ACOT7 HDHD3 PARS2 PDK3 PPTC7 MRPL44 NDUFS6 ELP2 HMGCL SFXN3 SPRYD4 MCCD1 GPT MRPL41 CASP3 ACAD10 RNASEH1 GPD2 NSUN3 STOM ACOT11 SLC25A28 FBXL4 AIFM3 ACAT1 SLC25A45 SARS2 NDUFC1 ACSM2A MST1 MRM3 PRDX4 MT-CYB L2HGDH POLG2 APOO ALAS1 MTERF1 BCL2L13 SLC25A53 PDX1 MPV17 THEM4 MCUR1 PDHA1 NDUFB5 VDAC2 MTRF1L PGAM5 MT-ND3 FDXR ACAD11 CRYZ GCAT IDI1 BOLA3 FH SRR MTX2 MTERF2 USP7 HARS2 ETFA RTN4IP1 TRMT5 ECH1 CLYBL ECI2 CHPT1 COQ8B MRPL50 VPS13D SARDH NIPSNAP2 NUBPL PMAIP1 ATPAF1 BCKDHB MAS1 NDUFA7 GPAM TARS2 COX6C PDHB ACAA2 HAP1 BAK1 TIMMDC1 TMEM143 NTHL1 SLC25A41 LDHB TCAIM SLC25A16 SEPTIN9 BCL2L11 MECR GCDH NIPSNAP3A SCO1 MICOS13 DCAKD QTRT1 TMEM205 SNAP29 ABHD11 APEX1 MRPL42 LIPT2 METTL15 C1QBP SLC25A10 PCCA TIMM17B SLC25A47 LACTB2 COQ10B MRPS30 TOP3A POLH ALDH1L1 AVPR2 HEMK1 SLC25A37 BCL2A1 PTRH2 NDE1 TMEM70 COQ10A YARS2 CHCHD3 NMRK1 FTSJ1 UQCC4 TIMM13 SLC8B1 MRPS17 SOD2 PAICS SLC25A4 MT-ND4L UCP1 MSRB3 BID DNAJC19 MRPS22 PSD OXCT2 MRPL38 MRPS12 ALDH4A1 COASY COX7B2 DNAJC30 HIGD1A SLC25A19 SYNJ2BP ACAD9 MTERF3 FUNDC2 ENO1 PTGR3 DMPK CSKMT MRPL57 SLC25A1 NAT2 NDUFAB1 PGS1 SLC25A36 IMMP1L CPT2 BCO2 SHMT2 ECHDC3 OCIAD2 FBXO5 MPST PTK2B LYPLAL1 ARF5 NUDT13 LIAS IL1RAPL1 FOXRED1 SLC25A32 GLS ISM1 HIBADH ABAT SDHB NDUFS2 CKMT2 NIPSNAP3B AGXT SLC25A5 UCP2 ACO2 ABCB7 RECQL4 SQOR PFKM SPAG4 CHCHD6 C15orf61 CRLS1 DLX2 TXN2 TSEN34 LYRM7 BCL2L2 ALDH1L2 KARS1 MT-CO2 MPC2 BCKDK COQ5 NME4 HSCB APOOL ATP5F1D NDUFC2 CEP89 MRPS28 TXNRD1 IVD FASTKD2 NDUFAF1 ACSS1 MTFR1L GATB NCKAP1L RFK RMND1 TST SFXN4 MGME1 COX4I1 RDH14 AFG3L2 GPX1 AHCYL1 TMEM126B ATP5PD BAX NDUFA1 BCL2L10 MRPL47 ADCK1 ATAD3B MPV17L2 AASS PKP1 SFXN1 MRPL51 PRIMPOL GTPBP10 TIMM8A SPATA20 OSGEPL1 SLC25A18 SOD1 MRPS14 TSPO HCCS DIABLO MRPS11 HSD17B4 BIK TIMM29 FAM162A MRPL49 COQ9 RPIA SSBP1 MTRES1 UTP6 MTRF1 MT-ATP6 BLOC1S1 NLRP10 OMA1 YBEY SLC25A42 MCRIP2 NDUFS4 FDPS PARL HINT1 SLC25A27 GLUD1 FTMT SLC25A48 SOCS3 ACOT13 HTD2 PNPO FGF6 SLC25A23 ISCA1 SLC25A31 MRRF NT5DC3 OGDH CPOX OXNAD1 CROT ADCK2 SND1 MIX23 ADCY10 PHYH PISD GLUD2 PUSL1 STYXL1 ECI1 NUDT2 EHHADH MAOB MRPL18 NIT1 NDUFB10 FAHD1 GATM TFB1M SIRT5 CLPB SLC25A34 USB1 OXSM NPLOC4 CTDSP1 SLC25A46 COA3 PUS3 CHCHD10 HINT2 SUGCT MRPS35 NDUFB9 AIF1 FKBP10 DMAC2L COX7C MUTYH PARK7 LETMD1 POLRMT BCAT2 RFC5 NLN MTFP1 LARS2 SPATA32 VTA1 MICU1 MRPL19 SLC25A38 MRPL14 TRNT1 AKAP1 SIRT4 C8orf82 SFXN2 GRSF1 TOMM40L NDUFS3 DNLZ TDRKH ORC2 MIMS2 MSRA MRPS23 CMPK2 MTARC2 ENDOG HADHA ARMC10 LIG3 STOML2 MACROD1 CCL2 ADCK5 MDH1 POLQ MT-ATP8 ATP5MC2 PDSS1 MRPL12 DTD1 MRPL40 ECHS1 PANK2 SLC25A40 CYC1 PUS1 GOLPH3 MT-ND4 HIGD2A NDUFA10 MRPS10 MTERF4 COQ6 MICU2 TMLHE ACADVL FABP1 BPHL NSUN4 COX5A LRPPRC MTM1 PTH2 PABPC5 NADK2 GRPEL2 ABCC4 AQP9 NDUFV3 AURKAIP1 RHOT1 MGST3 MLYCD PPT2 FARS2 PC THNSL1 MRPL21 PIKFYVE COA1 MIGA1 PANX1 NDUFV1 SUCLG1 SMIM8 MRPL13 MDH2 CPT1C MCAT VARS2 MRS2 NFS1 NIPSNAP1 TOMM6 SDHAF1 BDH1 ATP5MF HSDL2 MRPL1 MRPL53 SLIRP MRPL16 FMR1 COX18 TMEM186 UQCR11 MFGE8 AKAP10 MRPL58 SPTLC2 ATPAF2 COX5B ALKBH1 NFU1 LYRM1 FASTKD4 SLC25A44 MTRFR GCSH ISCA2 RAD21 RMDN3 TIMM17A MRPS31 SERPINH1 ACAD8 IDH3A ACSM5 GSTK1 OXCT1 ATP5MF-PTCD1 PRELID3A UQCC2 NNT PMPCB CD46 ABCD1 DUT ACSS3 CDK5RAP1 DENND2B NDUFAF2 OTC CARS2 TMEM14C NDUFB6 PRDX3 EXO5 PPARD GUF1 ERAL1 NAGS TRIM33 MCUB DNAJA3 MRPL32 HSDL1 HSPE1 CHCHD7 PLGRKT NT5M SMYD5 NDUFB8 DNAJA2 AKR7A2 GTPBP3 CMC2 COX8C UTS2R PRSS35 CHCHD5 TSTD3P FAM185A ATAD1 COQ2 ATP5F1B ACSF3 MRPS21 HSD17B8 SPHKAP IDH3B COA5 EARS2 IQSEC2 MRPL15 MIPEP MRPL4 TWNK MIEF2 NDUFB2 PRDX2 PXMP2 MRPS34 ARFIP2 MRM2 IBA57 CRY1 GPT2 TRIM24 NGRN NBR1 IDE CASP9 NDUFA2 TIMM22 PTCD1 USP30 COQ8A SYCP3 MRPL30 ETFRF1 MRPL45 ATP5F1E BNIP3 FASTKD5 ERBB2 TACO1 NDUFS5 BCS1L AK2 CLPP ALDH6A1 HSPA9 NDUFA3 LYPLA1 COX15 NIF3L1 ACSM4 PPM1K REXO2 MRPL39 MRPS18B MMUT MIEF1 SDHC NDUFAF5 AGPAT5 AGPAT4 SAMM50 PRORP DTYMK ACP6 ETHE1 MTF2 TIMM10 SLC25A22 ME2 NDUFA11 NDUFV2 GADD45GIP1 METAP1D GPX2 C2orf69 FTH1 YRDC FASTKD3 PDSS2 TFAM ACP1 PNKD POLG MCCC2 ODC1 GLYAT GLRX2 PET100 MTARC1 MT-ND5 PCBD2 SLC25A33 UNG TIMM21 PTPMT1 MTX3 MTCH1 EXOG FMC1 MRPL34 GUK1 SLC25A29 SLC25A15 CSF1 NDUFA5 PIM1 RIMS2 ALDH1B1 CHCHD4 ABHD10 PDHA2 PSMD14 EXD2 CPT1B ACSL1 FKBP8 TAAR1 ABCB8 OXLD1 DHODH NDUFA8 ABCA9 MYG1 PPIF METTL17 ACSM1 MRPS16 MT-ND1 ALDH5A1 RARS2 CYP11B2 ACOD1 CYP27B1 PRODH MRPL17 WARS2 RAB24 OPA3 CA5B TIMM50 ATP5MC3 FASTKD1 BNIP3L PYCR2 PDE2A MGARP CIAPIN1 MT-ND6 GTPBP6 SLC25A6 TOMM34 RTL10 ATP5PO PXMP4 CYP27A1 ALDH3A2 SLC25A25 SPR BCL2L1 COX17 PIF1 COA6 ABCB10 YME1L1 MRPS26 MTCH2 PHB2 CMC1 NMNAT3 TRMT61B APEX2 ABCB6 HSD17B10 PDP2 REV1 AGK CISD3 TAMM41 MAVS HEBP1 NDUFB4 SUOX TPI1 ARMCX1 PITRM1 ATP5PB GARS1 RPUSD4 D2HGDH MPC1L PRDX5 TAFAZZIN MRPL35 ANTKMT HK1 COA4

Column: pone.0284541.s001.xlsx-iMTS_pLDDT_correlation_Humans-Genes
Genes (92): MTHFS BDH1 PDF LYRM2 FDXR PTRH1 ALDH3A2 POLRMT LYRM4 DHRS2 ACAD10 TIMM17A AMACR C15orf61 CKMT1A ERAL1 VWA8 TK2 ABCB10 YBEY MYO19 TMEM143 PLD6 SDHAF1 NDUFB9 CMPK2 C8orf82 MRPL18 SARS2 PAM16 PPOX MCAT PRODH2 NARS2 MARS2 NDUFAF8 NDUFAF7 MTHFD1L FASN MRM1 NOA1 AARS2 DHODH RECQL4 STARD7 NUDT8 DDX28 DHRS7B FMC1 MMAB OGDH FASTK HPDL PABPC5 NME6 PRORP ABCD1 ALDH18A1 MRPL23 RPUSD3 ADCK5 NT5DC2 HDHD5 GLOD4 CPT1C GRHPR MTPAP AGPAT4 GTPBP3 DHX30 DNAJC11 PXMP4 GOT2 MRPS34 PTCD3 PGS1 SPIRE1 VARS2 QDPR BCS1L PIF1 TIMM17B CPT1B PUSL1 MPV17L SIRT4 MRPL20 MRPL43 OGDHL METAP1D KMO DELE1
